Paper: PMC3236010
Gene lists read by software from the paper's tables and supplementary files (Rummagene). Names were converted to human gene symbols, whatever the organism studied; row order is not kept.

Column: cin-10-2011-273.nxml--Symbol
Caption: used. There are 1951 genes that were significantly down regulated in the first dataset, 53**2**  Top down-regulated genes (common to all datasets)CLDN18ADH1BAGERSFTPCFABP4TNNC1CLIC5LIMCH1FOLR1PGCCLEC3BTCF21FCN3HPGDABCA8NKX2-1PTPRBCYP2B6ZBTB16FHL1LMO3GPM6ACHRDL1CACNA2D2TEKHSD17B6FIGFLPLGPr116VIPR1
Genes (35): SOX2 GATA6 MMP11 TSC22D1 MEF2C KRT15 PI3 CXCL2 PLPP2 SPRR2A TIMP3 FHL1 CDK1 RHOB KRT17 SYNE1 PTHLH SPP1 INSIG1 KLF4 HOXA5 MMP9 PAPSS2 JAG1 BNC1 HDAC1 COL1A1 GMFG HDAC2 CDC45 FOXA2 SAP18 FOXM1 ID2 JUP
